Gene lists read by software from the paper's tables and supplementary files (Rummagene). Names were converted to human gene symbols, whatever the organism studied; row order is not kept.

Genes (8): PRKN, HTRA2, LRRK2, PARK7, GIGYF2, PINK1, ATP13A2, UCHL1
Column: TSWJ2012-489830.nxml--Designation
Caption: that variants at four loci (SNCA, MAPT, GBA and LRRK2) contribute to disease risk (**Table 3**)  Genes or loci associated with idiopathic PDSNCALRRK2MAPTGBAHLA-DRB5BST1GAKACMSDSTK39MCCC1/LAMP3SYT11CCDC62/HIP1RPARK16/1q32STX1BGWA 8p22STBD1GPNMBPM20D1SETD1AFAM47EMED13

Paper: PMC3353471
